Paper: PMC9020454
Source: Rummagene, which extracts columns of genes from supplementary tables. Genes are given as human symbols even where the study used another organism, and not in the table's order.

Column: Table8.DOCX-0-Gene_Symbol
Caption: Click here for additional data file
Genes (8): DEFB1, SOCS3, PTGS2, CCL3, CXCL10, IFNG, GBP5, LTB

Column: Table7.DOCX-0-SYMBOL
Caption: Click here for additional data file
Genes (27): AIM2, PPARG, EDN1, LTB, IFNG, DEFB1, CXCL11, TSPAN7, CCL4, CCL3, PTGS2, HPGD, FCGR1A, CCL3L1, FCGR3B, BCL2A1, CTLA4, TNFAIP3, ICAM1, MAP3K8, SOCS3, CXCL10, GBP1, GADD45B, NAMPT, CCL3L3, GBP5
